Paper: PMC9862632
Gene lists read by software from the paper's tables and supplementary files (Rummagene). Names were converted to human gene symbols, whatever the organism studied; row order is not kept.

Column: ijms-24-01423.nxml--Gene_Name
Caption: synthesized by Generay Biotech (Shanghai, China), and the primers for RT-qPCR are listed in **Table 1**  The primers for RT-qPCRZO-1OC-1NFKBFOXP3GPR41GPR43GAPDH
Genes (5): FFAR2, FFAR3, FOXP3, GAPDH, TJP1
